Paper: PMC8261504 (part 15 of 183)
Source: Rummagene, which extracts columns of genes from supplementary tables. Genes are given as human symbols even where the study used another organism, and not in the table's order.

Column: ADVS-8-2101458-s013.xlsx-S_Table_8_3_GSE21032-Unnamed_27
Caption: Supporting Table 8.3  Click here for additional data file
Genes (2480): A2M, AASS, ABCC3, ABCC6, ABCC8, ABHD2, ABLIM1, ABO, ABR, ACAA1, ACADSB, ACADVL, ACAT1, ACAT2, ACE, ACE2, ACER2, ACER3, ACHE, ACKR3, ACO1, ACO2, ACOT7, ACP4, ACP5, ACP6, ACSL1, ACSL3, ACSL5, ACSS2, ACSS3, ACTG1, ACTR3, ACVR2A, ACVRL1, ACYP1, ACYP2, ADA, ADAM15, ADAM33, ADAM8, ADAMTS17, ADAMTS2, ADCY4, ADCY7, ADCY8, ADCY9, ADH5, ADH6, ADHFE1, ADIPOQ, ADM, ADNP, ADRA2A, ADSL, AEBP1, AFF1, AFG2A, AFMID, AGO2, AGPAT3, AGR2, AGT, AIFM3, AIP, AJUBA, AK1, AK7, AKAP12, AKAP8, AKR1A1, AKR1B1, AKT1, AKT1S1, AKT2, AKT3, ALAD, ALAS2, ALCAM, ALDH3A1, ALDH3A2, ALDH6A1, ALDH9A1, ALDOA, ALDOB, ALK, ALMS1, ALOX15, AMIGO2, AMPH, AMT, AMY1A, AMY1B, ANAPC10, ANGPT2, ANGPTL4, ANK2, ANK3, ANKH, ANKHD1, ANKIB1, ANKLE2, ANKMY2, ANKRD2, ANKRD26, ANKRD50, ANLN, ANP32A, ANP32B, ANP32E, ANXA3, ANXA6, AOPEP, AOX1, AP1G1, AP1S3, AP2A2, AP2M1, AP2S1, AP3S1, AP3S2, AP4B1, APBA3, APC, APH1B, APOA1, APOC1, APOE, APOL3, APOM, APP, APRT, APTX, AQP3, ARAP1, AREG, ARG2, ARHGAP26, ARHGAP35, ARHGAP5, ARHGDIA, ARHGEF12, ARHGEF37, ARHGEF4, ARHGEF6, ARHGEF7, ARL5B, ARL6IP1, ARL6IP4, ARMC1, ARNT, ARPC4, ARPC5, ASAH1, ASAP1, ASAP2, ASB14, ASB2, ASB3, ASL, ASNS, ASPG, ASPM, ASPNAT, ASS1, ASXL3, ATF1, ATF2, ATF3, ATG2B, ATG3, ATG5, ATP13A2, ATP13A3, ATP1A2, ATP1A4, ATP1B3, ATP2A1, ATP5F1E, ATP5PD, ATP5PF, ATP5PO, ATP6AP2, ATP6V0A1, ATP6V0C, ATP6V0D1, ATP6V0E1, ATP6V1B2, ATP6V1G3, ATR, ATXN7L1, AURKA, AURKB, AVP, AXL, B2M, B3GAT1, B3GAT2, B3GNT2, B3GNT6, B4GALNT3, B4GALT1, B4GALT3, BAAT, BACH2, BAD, BAG1, BAG4, BAGE4, BAK1, BAMBI, BAP1, BARD1, BAX, BAZ2A, BBS1, BCAS2, BCAS3, BCL10, BCL2, BCL2A1, BCL2L1, BCL2L10, BCL3, BCLAF1, BCR, BEST3, BEX3, BFAR, BGN, BHMT, BICD1, BIRC3, BIRC5, BLK, BLNK, BLOC1S6, BLZF1, BMP1, BMP4, BMS1, BNIP3, BPI, BRAF, BRCA1, BRCA2, BRD1, BRI3BP, BSDC1, BTBD2, BTBD3, BTC, BTG1, BTG2, BTG3, BTK, BTN1A1, BTN3A2, BTRC, BUB1, C17orf75, C1D, C1QB, C1QL3, C1S, C1orf116, C1orf159, C1orf54, C2, C22orf39, C3, C3orf52, C8orf76, CA11, CACNA1A, CACNB2, CADM2, CADM3, CADPS, CALCR, CALD1, CALM1, CALM3, CALR, CALU, CAMK2A, CAMK2B, CAMK2G, CANT1, CANX, CAP1, CAPN12, CAPN2, CARD16, CARD9, CARMIL1, CASC3, CASP1, CASP10, CASP3, CASP4, CASP6, CASP7, CAT, CAV1, CBFA2T2, CBLC, CBS, CCDC191, CCDC51, CCDC68, CCDC91, CCIN, CCK, CCL2, CCL8, CCN1, CCN2, CCN5, CCNA1, CCNB1, CCND1, CCND2, CCND3, CCNE2, CCNF, CCNG2, CCNI, CCNT2, CCR1, CCR7, CCR9, CCT3, CCT6A, CD109, CD14, CD1B, CD2, CD200, CD200R1, CD24, CD27, CD28, CD36, CD4, CD40, CD40LG, CD44, CD46, CD47, CD6, CD7, CD81, CD82, CD83, CD84, CD8A, CDC23, CDC25A, CDC25B, CDC42EP2, CDC50B, CDH1, CDH11, CDH24, CDK1, CDK11A, CDK2, CDK4, CDK5R1, CDK6, CDKL1, CDKN1A, CDKN1B, CDKN2A, CDKN2B, CDKN2C, CDKN3, CDS2, CDX1, CDYL2, CEACAM1, CEACAM21, CEACAM5, CEACAM6, CEBPA, CEBPB, CEBPD, CEBPZ, CELA1, CELF2, CELSR2, CENPA, CENPB, CENPE, CENPI, CENPK, CENPL, CENPQ, CEP104, CEP15, CEP170B, CEP41, CEPT1, CERS6, CES1, CFB, CFI, CFL1, CFLAR, CGA, CGN, CGRRF1, CHAC1, CHAF1B, CHD9, CHDH, CHEK1, CHGA, CHI3L1, CHIT1, CHKB, CHMP4B, CHN1, CHODL, CHPF, CHRM3, CHRNA3, CHRNB3, CHST1, CHST13, CHST8, CHTF18, CIDEA, CIDEC, CIITA, CILK1, CITED2, CKAP2, CKAP4, CKB, CKLF, CLCF1, CLCN7, CLDN3, CLDN4, CLDN5, CLDN7, CLEC3B, CLEC4A, CLIC1, CLMP, CLP1, CLSTN3, CLTA, CLTB, CLTCL1, CLU, CMPK2, CNN2, CNOT1, CNOT12, CNTN1, COA7, COL10A1, COL12A1, COL17A1, COL1A1, COL1A2, COL20A1, COL21A1, COL3A1, COL4A2, COL4A3, COL4A4, COL4A5, COL5A2, COL6A3, COL8A1, COMMD1, COMMD8, COPA, COPS8, COQ8A, COX17, COX5B, COX7A2, COXFA4, CPA3, CPE, CPEB4, CPNE8, CPOX, CPSF2, CRABP1, CRB3, CREB3, CREB5, CREM, CRHBP, CRIP1, CRIP2, CRK, CROCC, CROT, CSE1L, CSF2, CSGALNACT1, CSH2, CSNK1A1, CSNK1D, CSNK2B, CSPG4, CSRP3, CST1, CST6, CSTB, CSTF2, CTBP1, CTF1, CTH, CTHRC1, CTNNB1, CTSC, CTSD, CTSE, CTSH, CTSS, CTTN, CTXN2, CUL3, CUTC, CX3CL1, CXCL1, CXCL11, CXCL12, CXCL2, CXCL8, CXCL9, CXCR5, CYB5A, CYB5B, CYFIP2, CYP11A1, CYP11B2, CYP17A1, CYP1A1, CYP1B1, CYP24A1, CYP27A1, CYP2A13, CYP2C8, CYP2C9, CYP2J2, CYP4F3, CYP7B1, CYSLTR2, DAAM1, DAB1, DAD1, DAG1, DAP3, DAPK1, DARS1, DAZAP1, DBF4, DCAF15, DCLK1, DCST1, DCTN1, DCUN1D1, DDAH1, DDB1, DDIT3, DDX1, DDX17, DDX39A, DDX6, DEFB1, DEFB112, DEFB119, DENND4A, DEPDC1B, DEPDC7, DERL2, DES, DFFA, DFFB, DGCR8, DGKH, DHCR24, DHFR2, DHX30, DHX37, DIPK1A, DLD, DMBX1, DNAH6, DNAI3, DNAJB14, DNAJB6, DNAJC12, DNAJC13, DNAJC9, DNER, DNM1, DNM2, DNTT, DOK3, DOK5, DOLPP1, DONSON, DPM1, DPPA3, DPYD, DPYSL2, DROSHA, DSP, DST, DTL, DUSP10, DUSP11, DUSP3, DUSP4, DUSP5, DUSP7, DVL1, E2F2, E2F3, E2F5, E2F8, EAF1, EAPP, EBP, ECI2, ECPAS, EDN1, EED, EEF1A1, EEF1A2, EEF1AKMT1, EEF2K, EEIG1, EFEMP1, EGFL6, EGFR, EGLN3, EGR1, EGR2, EGR3, EHHADH, EIF1, EIF2S1, EIF2S3, EIF3E, EIF3F, EIF4A1, EIF4B, EIF4E, EIF4EBP1, EIF4G1, EIF4G2, ELANE, ELAPOR1, ELAVL1, ELL, ELL2, ELMO2, ELOB, EMB, EME1, EML2, EN2, ENDOG, ENO2, ENO3, ENOPH1, ENPP2, ENSA, EP300, EPB41, EPHA2, EPHB2, EPHB3, EPHB6, EPHX1, EPN2, EPN3, EPOR, EPPK1, EPS15, EPS8, ERCC2, ERCC5, ERO1A, ERO1B, ERP29, ESAM, ESPN, ESYT1, ETFA, ETNK1, ETS2, ETV1, ETV4, EVL, EXOSC3, EXOSC9, EXT1, EXT2, EXTL3, EZH2, F10, F11R, F2RL2, F3, FAAH, FAAP20, FABP2, FABP3, FABP4, FABP5, FABP6, FADS1, FAM216A, FAM3C, FAM50B, FANCE, FAR1, FARSA, FBLN1, FBLN2, FBN1, FBXL18, FBXL5, FBXO17, FBXO27, FBXO38, FBXO43, FBXW11, FCER1G, FCER2, FCGR1A, FCGR2B, FCGR3B, FCGRT, FDCSP, FDXR, FEN1, FFAR4, FGB, FGF1, FGF10, FGF22, FGF7, FGF8, FGF9, FGFR2, FGFR3, FGG, FHL2, FKBP14, FKBP15, FKBP1A, FKBP1B, FKBP6, FLT3, FLYWCH1, FMO1, FMO3, FN1, FNBP1, FNDC3A, FNTB, FOS, FOSL1, FOSL2, FOXA1, FOXI2, FOXO1, FOXO3, FOXO4, FPGS, FRA10AC1, FRRS1, FRY, FSD1, FST, FTH1, FTMT, FTO, FURIN, FUT2, FUT6, FYB1, FYN, FZD10, FZD2, FZD7, FZD9, G0S2, G6PD, GAB2, GABARAPL1, GABRA3, GABRB2, GABRB3, GABRE, GABRG3, GAD1, GAD2, GADD45A, GAGE12I, GAK, GALC, GALE, GALK2, GALNT6, GALNT7, GALNT8, GANAB, GAP43, GAS1, GAS2, GATA1, GBA1, GBE1, GBP1, GBP2, GBP3, GCAT, GCDH, GCH1, GDA, GDAP1L1, GDF15, GEMIN5, GFPT1, GFRA1, GGA2, GGT7, GHR, GHRHR, GIMAP2, GIMAP8, GIT1, GJA1, GJB1, GJB3, GLIPR1, GLOD4, GLP1R, GLUL, GMNN, GNA11, GNA12, GNA13, GNA14, GNAI1, GNAI3, GNAO1, GNAZ, GNB4, GNG10, GNG11, GNG12, GNG13, GNG3, GNG4, GNG7, GNG8, GNGT1, GNGT2, GNPNAT1, GOLGA2, GOLGB1, GOSR2, GOT1, GP9, GPAA1, GPC1, GPC2, GPD1, GPI, GPNMB, GPR15LG, GPR171, GPR183, GPR39, GPR68, GPRC5B, GPX3, GPX4, GRB2, GREB1, GRIK4, GRIN2D, GRIPAP1, GRK2, GSDMA, GSDME, GSK3A, GSK3B, GSR, GSTA1, GSTA2, GSTA4, GSTM1, GSTM2, GSTP1, GSTT2, GTF2A1, GTF2A2, GTF2F2, GTF2H1, GTF2H5, GTF3C1, GTSE1, GUCY1A1, GULP1, GYPA, GYS1, GYS2, H1-0, H1-10, H1-4, H2AC19, H2AC20, H2AC8, H2AJ, H2AX, H2BC11, H2BC5, H3-3B, H3-4, H3C14, H3C15, H4C9, HACD3, HAO2, HASPIN, HAUS1, HAUS2, HBEGF, HBP1, HCK, HDAC1, HDAC7, HDGF, HDLBP, HEMK1, HES3, HES6, HEXA, HEYL, HGF, HHAT, HIBCH, HID1, HIF1A, HIF1AN, HILPDA, HIP1, HIPK2, HIRA, HIVEP1, HJV, HK1, HK2, HK3, HLA-B, HLA-DMA, HLA-DMB, HLA-DPA1, HLA-DPB1, HLA-DQA2, HLA-DQB1, HLA-DRA, HLA-F, HLCS, HMCES, HMGA1, HMGA2, HMGB1, HMGB2, HMGB3, HMGCR, HMGN2, HMOX2, HNF4A, HNF4G, HNRNPA1, HNRNPAB, HNRNPC, HNRNPD, HNRNPF, HNRNPH1, HNRNPU, HOXA4, HOXA9, HOXB7, HOXB9, HOXD8, HPCAL1, HPS4, HPSE, HRAS, HRK, HS3ST6, HSD17B1, HSD17B3, HSD17B6, HSD17B7, HSDL2, HSP90AA1, HSP90AB1, HSP90B1, HSPA1A, HSPA1L, HSPA2, HSPA4, HSPA4L, HSPA6, HSPA8, HSPD1, HSPE1, HSPH1, HTATIP2, HTR3A, HTR7, HTT, IARS1, IBSP, ICA1, ICAM2, ICAM5, ID1, ID2, ID3, ID4, IDH2, IDH3A, IDH3G, IDI1, IDO1, IDS, IER2, IER3, IFI16, IFI27, IFI30, IFI44L, IFI6, IFIH1, IFIT1, IFIT3, IFITM1, IFITM2, IFITM3, IFNA10, IFNA7, IFNB1, IFNGR1, IFT74, IGF2BP3, IGFALS, IGFBP3, IGFBP4, IGFBP5, IGFBP6, IGL, IGSF21, IGSF6, IHH, IKBKB, IL11RA, IL12B, IL13, IL13RA1, IL18, IL18R1, IL1A, IL1B, IL1R1, IL1R2, IL1RAP, IL1RN, IL2, IL2RA, IL2RG, IL4, IL4R, IL5, IL5RA, IL6, IL6ST, IL7, IL9, ILF2, IMP4, IMPA2, IMPDH2, INA, INHBA, INIP, INS, INSIG1, INSM1, IPO11, IPO4, IQCF1, IQGAP1, IRAK2, IRAK4, IRF1, IRF5, IRF6, IRS1, IRX2, ITGA2, ITGA6, ITGAE, ITGAV, ITGAX, ITGB2, ITGB3, ITGB4, ITGB5, ITGB6, ITIH1, ITK, ITPK1, ITPKB, ITPR1, ITPR2, IVD, IVNS1ABP, JADE1, JAG1, JAK1, JAK2, JOSD1, JPH3, JRK, JUN, KANK1, KAT2A, KAT2B, KATNB1, KCNC2, KCNE5, KCNJ12, KCNJ5, KCNJ8, KCNK1, KCNS2, KCTD13, KCTD7, KDM2A, KDM3A, KDM5B, KDM6B, KDR, KEL, KHDRBS3, KHK, KIAA0232, KICS2, KIF11, KIF13A, KIF13B, KIF14, KIF1B, KIF22, KIF23, KIF2C, KIF4A, KIF5B, KIFC1, KIN, KISS1, KLC2, KLC3, KLF1, KLF4, KLF5, KLF6, KLF7, KLHL12, KLHL24, KLHL41, KLK10, KLK3, KLKB1, KLRD1, KLRG2, KLRK1, KMO, KNG1, KPNA2, KRAS, KRT13, KRT19, KRT33B, KRT38, KRT7, KRT81, KRTAP9-3, KRTDAP, KTN1, LAMA5, LAMC2, LAMP2, LAPTM4B, LAPTM5, LAS1L, LBP, LCA5, LCK, LCN2, LCP2, LCT, LDHC, LDLR, LEFTY2, LEPROT, LGALS3BP, LGALSL, LGR4, LGR6, LHFPL2, LHFPL4, LHX3, LHX6, LIF, LIG1, LILRA2, LIN28B, LIPC, LMCD1, LMLN, LMNA, LMNB1, LPAR5, LPCAT4, LPGAT1, LRATD2, LRG1, LRP1, LRRC15, LRRC17, LRRFIP1, LRRN1, LSG1, LSM2, LSM4, LSP1, LTB, LTBP2, LTBP3, LUM, LXN, LY6E, LY75, LY96, LYZ, LZTS1, MAB21L1, MACC1, MACF1, MACO1, MACROH2A1, MADCAM1, MAF, MAFF, MAGEA1, MAGOH, MAL, MALL, MALT1, MAN1A1, MAN2A2, MAP1B, MAP2, MAP2K1, MAP2K2, MAP2K3, MAP2K4, MAP2K6, MAP2K7, MAP3K11, MAP3K14, MAP3K5, MAP4K1, MAP4K4, MAP4K5, MAPK1, MAPK10, MAPK11, MAPK14, MAPK3, MAPK6, MAPK8, MAPK8IP1, MAPK9, MAPKAPK3, MAPT, MARCKS, MARCO, MAT1A, MAT2B, MATN2, MAX, MBD1, MBD3L2, MBD4, MCAM, MCM10, MCM2, MCM3, MCM4, MCM5, MCM6, MCM7, MCUB, MDM2, ME1, MECOM, MED13L, MED28, MED4, MEF2A, MEF2C, MEFV, MEIS1, MELK, METAP1, METAP2, METRN, METTL2B, METTL3, METTL9, MFAP2, MGAT1, MGAT2, MGMT, MGRN1, MIA3, MIF, MINDY1, MIPEP, MITF, MIXL1, MKI67, MLF1, MLH3, MLLT10, MLLT11, MLLT6, MLPH, MMD, MMP1, MMP11, MMP16, MMP2, MMP28, MMP3, MMP7, MMP9, MN1, MNAT1, MNDA, MOXD1, MPP3, MPV17L, MPZL1, MRC1, MRE11, MRGBP, MRPL1, MRPL13, MRPL27, MRPL33, MRPS16, MRPS18A, MRPS31, MS4A4A, MS4A6A, MSANTD2, MSANTD4, MSMO1, MSN, MT-CO2, MT1A, MT1X, MTCH2, MTHFD2, MTHFR, MTMR2, MTMR6, MTMR9, MTOR, MTREX, MTTP, MUC2, MUC5B, MX1, MXD4, MXI1, MXRA5, MXRA8, MYBL2, MYC, MYCT1, MYD88, MYEF2, MYH1, MYH8, MYH9, MYL1, MYL6, MYO10, MYO5C, MYO6, MYO7A, MYOF, NAGLU, NAMPT, NANOG, NANP, NARS2, NBN, NCAN, NCAPD2, NCAPD3, NCF4, NCK1, NCK2, NCOA1, NCOR1, NCS1, NDC80, NDRG1, NDRG2, NDST1, NDST2, NDUFA8, NDUFC1, NDUFS8, NECTIN3, NEDD4L, NEDD9, NEIL3, NEK1, NEK11, NEK3, NELFB, NELL1, NEURL1, NFAT5, NFATC1, NFATC2, NFATC2IP, NFATC3, NFE2L1, NFE2L2, NFIL3, NFKB1, NFKBIA, NFKBIE, NFS1, NFX1, NFYC, NGF, NHERF1, NHP2, NID2, NINJ1, NKTR, NMS, NMT1, NOC2L, NOCT, NOD2, NOL4, NOL7, NOL8, NOLC1, NOP53, NOP58, NOS1, NOS3, NOTCH2, NOTCH3, NPC1, NPHP1, NPTN, NR1I3, NR3C1, NR4A1, NR4A2, NR4A3, NRG1, NRG2, NRN1, NRP1, NSD2, NSL1, NSUN3, NT5C2, NT5DC1, NT5E, NTAN1, NTHL1, NTM, NTRK1, NTS, NUCB1, NUCB2, NUCLEOLIN, NUF2, NUMB, NUP107, NUP133, NUP188, NUP210, NUP214, NUP42, NUP43, NUP50, NUP93, NUSAP1, OAS3, OBSL1, ODF2, OLFML2B, OLR1, OR4D2, OR4K13, OR56A4, OR6T1, OR7C1, ORC1, ORC4, OS9, OSBPL3, OSER1, OSGIN1, OTUD4, OTUD5, P2RY2, P4HA1, PAAF1, PAFAH1B3, PAICS, PAK1, PAOX, PARG, PARN, PARP9, PARVB, PBX3, PCDH11X, PCDHB10, PCF11, PCK1, PCK2, PCLAF, PCLO, PCNA, PCOLCE, PCP2, PDCD2, PDE11A, PDE4B, PDGFA, PDGFB, PDGFC, PDGFRA, PDGFRB, PDLIM4, PDPK1, PDS5A, PDSS1, PDX1, PDZD2, PEA15, PELI3, PENK, PEPD, PER1, PER2, PF4, PFKP, PFN1, PFN2, PGAM1, PGAM4, PGF, PGK1, PGK2, PGLYRP1, PGM1, PHACTR2, PHAX, PHB2, PHGDH, PHKB, PHLDA2, PHLPP1, PHLPP2, PHOSPHO1, PHYHIP, PI4K2A, PIAS1, PIGL, PIGN, PIGQ, PIGU, PIK3CA, PIK3CB, PIK3CD, PIK3CG, PIK3R1, PIK3R4, PIM1, PIM2, PIN1, PITPNM1, PITRM1, PITX2, PKIB, PKM, PKNOX1, PKP3, PKP4, PLA2G10, PLA2G12A, PLA2G12B, PLA2G4A, PLA2G5, PLA2G6, PLAAT1, PLAGL1, PLAT, PLAU, PLCB1, PLCG1, PLD1, PLEK, PLEKHG4B, PLK1, PLK2, PLK4, PLOD2, PLPP1, PLRG1, PLSCR1, PLXNA1, PLXNA2, PMP22, POLA2, POLB, POLD1, POLD3, POLD4, POLDIP3, POLE, POLE2, POLR1A, POLR1B, POLR1C, POLR1E, POLR2A, POLR2B, POLR2C, POLR2D, POLR2E, POLR2F, POLR2G, POLR2K, POLR3B, POLR3GL, POLRMT, POP4, POPDC2, POU2F1, POU5F1, PPARA, PPARGC1B, PPBP, PPIA, PPIB, PPID, PPL, PPM1A, PPP1CB, PPP1CC, PPP1R15A, PPP1R16A, PPP1R1B, PPP1R2, PPP1R3C, PPP2CA, PPP2R1A, PPP2R1B, PPP3CC, PPT1, PRDX1, PRDX3, PRDX4, PREP, PREX1, PRF1, PRIM1, PRIM2, PRKACA, PRKACB, PRKACG, PRKAR1A, PRKAR1B, PRKAR2A, PRKCA, PRKCB, PRKCD, PRKCG, PRKCZ, PRKDC, PROCR, PRODH, PRPF40A, PRRC1, PRSS23, PRSS35, PSCA, PSD3, PSIP1, PSMA1, PSMA4, PSMA5, PSMA7, PSMA8, PSMB1, PSMB2, PSMB3, PSMB4, PSMB5, PSMB6, PSMB7, PSMB8, PSMB9, PSMC1, PSMD10, PSMD5, PSMD7, PSMD8, PSME4, PSMG1, PTER, PTGER3, PTGES, PTHLH, PTK2, PTK2B, PTMS, PTP4A1, PTPN1, PTPN11, PTPN23, PTPN5, PTPN6, PTPRB, PTPRC, PTPRF, PTPRG, PTPRM, PTPRN, PTPRS, PUS7, PWWP2A, PXMP2, PYGB, QKI, QPCT, QSOX2, R3HCC1L, RAB11FIP3, RAB27A, RAB5A, RAB5C, RAB6A, RAB7A, RABGAP1, RAC1, RAC2, RACGAP1, RACK1, RAD1, RAD21, RAD50, RAD51C, RAE1, RAF1, RALA, RALGDS, RALGPS2, RAN, RANBP1, RANBP2, RANBP3, RANBP9, RANGAP1, RAP1A, RAP1GAP, RAP2A, RAPGEF3, RARA, RARG, RARRES2, RASA1, RASA3, RASA4, RASAL1, RASD1, RASGRF2, RASGRP3, RASSF3, RASSF5, RB1, RB1CC1, RBBP4, RBBP6, RBBP8, RBM24, RBM39, RBM4, RBM43, RBM47, RBMS1, RBMX, RBP1, RBPJ, RCAN1, RCN1, RCVRN, RECQL5, REEP6, REG1A, REG4, RELB, REST, RET, RETN, RFC2, RFC3, RFC5, RFX1, RGCC, RGMB, RGS1, RGS10, RGS11, RGS17, RGS2, RGS4, RGS5, RGS7BP, RHBG, RHEB, RHOA, RHOBTB3, RHOC, RHOQ, RHPN2, RICTOR, RIMKLB, RIOX1, RIPK1, RIPK2, RIPOR2, RLN3, RMND5A, RNASE3, RNASE6, RNASEH2B, RNF128, RNF213, RNF6, RNH1, RNPEP, RO60, ROBO1, ROCK1, ROR1, RORA, RPA2, RPA3, RPE65, RPGRIP1, RPIA, RPL21, RPL22, RPL27A, RPL28, RPL3, RPL37A, RPL38, RPL39L, RPL7, RPN2, RPP30, RPS11, RPS14, RPS17, RPS18, RPS20, RPS27A, RPS4Y1, RPS6KA1, RPS6KA2, RPS6KA5, RPS6KB1, RPS7, RPSA, RPTOR, RRAGD, RRAS, RRAS2, RRM1, RRP1, RTN4, RTN4R, RUFY3, RUNX1, RUNX1T1, RUNX2, RXRA, RXRG, RYR1, S100A11, S100A4, S100A6, S100A7A, S100P, S1PR1, S1PR2, S1PR3, SACM1L, SACS, SAMD10, SAMM50, SAP130, SAP30, SARAF, SAT1, SATB2, SC5D, SCARA3, SCD, SCFD2, SCG5, SCHIP1, SCIN, SCLT1, SCN1A, SCRN1, SDF2, SDR9C7, SEC11A, SEC13, SEC14L2, SEC22B, SEC23A, SEC61B, SEL1L3, SELENBP1, SEMA3C, SEMA4D, SERPINA1, SERPINB2, SERPINB8, SERPINB9, SERPINE1, SERPINE2, SERPINI1, SESN1, SESN2, SF3A1, SF3B3, SFN, SFXN3, SGCD, SGCG, SGMS1, SGO2, SGSH, SH2B3, SH2D3C, SH3BGRL2, SH3BP4, SH3GL2, SHC1, SHE, SHH, SIGLEC1, SIM2, SIRPA, SIX1, SIX3, SIX6, SKAP2, SKP1, SKP2, SLAMF1, SLC10A1, SLC10A2, SLC11A2, SLC13A3, SLC13A5, SLC15A2, SLC16A1, SLC16A3, SLC16A4, SLC19A2, SLC1A4, SLC20A1, SLC22A5, SLC25A1, SLC25A15, SLC25A23, SLC25A44, SLC25A47, SLC25A6, SLC26A2, SLC26A3, SLC26A7, SLC27A2, SLC27A5, SLC29A1, SLC2A2, SLC2A3, SLC2A6, SLC30A3, SLC30A7, SLC31A1, SLC35D1, SLC35D4, SLC37A4, SLC38A2, SLC39A14, SLC39A6, SLC3A1, SLC3A2, SLC44A3, SLC47A1, SLC6A1, SLC6A11, SLC6A8, SLC7A5, SLC7A6, SLCO1C1, SLFN11, SLFN12L, SLIT2, SLPI, SLX1B, SMAD2, SMAD3, SMAD7, SMAP2, SMARCA1, SMARCA4, SMARCC1, SMC2, SMC3, SMO, SMYD2, SNAP25, SNAPC1, SNAPC2, SNCAIP, SNRNP27, SNRNP35, SNRNP70, SNRPB, SNRPB2, SNRPF, SNRPG, SNRPN, SNW1, SNX13, SNX14, SNX24, SNX3, SOCS1, SOCS2, SOCS3, SOCS5, SOD1, SOHLH2, SORL1, SOS1, SOX10, SOX2, SOX4, SPAG5, SPARC, SPAST, SPC25, SPCS2, SPDL1, SPEN, SPG7, SPIDR, SPPL2B, SPRED2, SPRYD7, SPTAN1, SPTLC2, SPTSSA, SRC, SRD5A1, SREBF2, SRGN, SRI, SRPK2, SRPX2, SRRT, SRSF10, SRSF11, SRSF5, SRSF7, SRXN1, SS18, SSH1, SSR1, SSR4, ST13, ST14, ST3GAL1, ST3GAL3, ST3GAL5, ST3GAL6, ST6GAL1, ST6GALNAC2, ST8SIA3, STAG1, STARD3, STARD7, STAT1, STAT3, STAT5A, STAT5B, STAT6, STATH, STC2, STEAP1B, STEAP4, STIP1, STK25, STK26, STK3, STK38, STK4, STMN2, STRADA, STS, STX16, STX8, STXBP1, SUGT1, SULF1, SULF2, SULT1B1, SULT1C2, SULT1E1, SULT2A1, SULT2B1, SUN1, SUPT4H1, SURF6, SUSD6, SUZ12, SV2B, SVOP, SYCP2, SYNRG, SYPL1, SYT1, SYT17, SZRD1, TAAR6, TACSTD2, TAF10, TAF1B, TAF3, TAF4, TAF7L, TAF9, TAF9B, TAFA5, TAOK2, TAS2R3, TBC1D8B, TBX2, TBXAS1, TCAP, TCEA1, TCEAL9, TCF19, TCF7L2, TCTA, TENT5A, TENT5B, TESMIN, TEX101, TF, TFAP2B, TFDP1, TFG, TFR2, TFRC, TGFA, TGFB1, TGFBI, TGFBR1, TGFBR2, TGFBR3, TGIF1, TGM2, TGM4, THBS1, THBS2, THEM4, THRA, THRB, THY1, TICAM1, TIMM17A, TIMP1, TIMP2, TIMP3, TINF2, TJP1, TKFC, TLCD4, TLE3, TLN1, TLR6, TLR7, TM4SF1, TM6SF1, TMBIM4, TMC5, TMC6, TMED2, TMED5, TMEM178A, TMEM179B, TMEM245, TMEM50A, TMEM87A, TMEM97, TMEM9B, TMPRSS13, TMSB15A, TMT1A, TMTC4, TNF, TNFAIP1, TNFAIP3, TNFAIP6, TNFRSF10B, TNFRSF12A, TNFRSF13B, TNFRSF14, TNFRSF18, TNFRSF1B, TNFRSF21, TNFRSF25, TNFRSF9, TNFSF10, TNFSF13B, TNFSF9, TNNI3, TNNT2, TNP2, TNPO1, TNRC6A, TNS1, TNS3, TOB1, TOM1, TOMM34, TOP2A, TP53, TP53BP1, TP53I11, TP63, TPI1, TPM1, TPO, TPP1, TPPP3, TPR, TPT1, TRA, TRAF1, TRAF2, TRAF3, TRAF3IP3, TRAF6, TRAK2, TRIB1, TRIB2, TRIL, TRIM16, TRIM2, TRIM21, TRIM25, TRIM28, TRIM31, TRIM33, TRIM58, TRIM7, TRIP4, TRMT11, TRMT112, TRPC6, TRPM4, TSC22D1, TSNAX, TSPAN14, TSPAN8, TSPO, TTC12, TTC21B, TTI2, TTR, TUBA1B, TUBA1C, TUBA3C, TUBA4A, TUBA8, TUBB, TUBB1, TUBB4A, TUBB6, TUBG1, TUSC2, TWIST2, TXN2, TXNDC5, TXNIP, TXNL4A, TXNRD1, TYK2, TYROBP, UBA52, UBA7, UBALD2, UBAP2L, UBASH3B, UBB, UBE2C, UBE2D1, UBE2D2, UBE2E1, UBE2E3, UBE2G1, UBE2H, UBE2J1, UBE2L6, UBE2S, UBE2V1, UBE2V2, UCHL1, UCK2, UCP2, UGT1A9, UGT2B10, UGT2B4, ULK1, UMOD, UMPS, UPK1B, UPK2, UQCR11, UQCRHL, URB2, URI1, UROS, USP7, UTP11, UTS2, UVRAG, VASP, VAV1, VAV2, VCAN, VCP, VDAC1, VDAC2, VDR, VGF, VIL1, VIM, VIPR2, VPREB1, VPREB3, VPS13B, VPS37A, VPS37C, VPS37D, VRK1, VTI1B, VTN, VWA5A, WARS1, WAS, WASHC3, WASL, WDR77, WDTC1, WFDC3, WIF1, WIPF1, WIPI1, WIPI2, WNT1, WNT11, WNT5A, WRN, WT1, WTAP, WWOX, WWP1, XBP1, XIRP1, XK, YARS2, YBX3, YES1, YPEL5, YTHDC2, YWHAB, YWHAZ, YY1, ZBTB16, ZBTB18, ZBTB20, ZBTB5, ZC3H12A, ZEB1, ZEB2, ZFAND3, ZFAND6, ZFP36L1, ZFP37, ZFP41, ZFP64, ZMAT4, ZMIZ1, ZNF18, ZNF207, ZNF22, ZNF266, ZNF267, ZNF395, ZNF420, ZNF462, ZNF502, ZNF507, ZNF556, ZNF560, ZNF611, ZNF627, ZNF688, ZNF84, ZSCAN26
